Gene lists read by software from the paper's tables and supplementary files (Rummagene). Names were converted to human gene symbols, whatever the organism studied; row order is not kept.

Genes (18): CARD19, EHBP1, GALNT10, GNPTAB, ITGB2, LIG4, LRRC27, LRRC34, MPST, NR3C2, NRXN2, PDGFRL, RUFY1, SCART1, SMIM24, TSHZ2, WFIKKN2, WIPF1
Column: CLT2-12-e12197-s001.docx-2-Gene_s_or_closest_TSSb
Caption: (allergic) or no food allergy (non‐allergic). Subject baseline characteristics are summarized in Supplementary Table **S1**  Supplementary Material S1  Click here for additional data file

Paper: PMC9533219
